Gene lists read by software from the paper's tables and supplementary files (Rummagene). Names were converted to human gene symbols, whatever the organism studied; row order is not kept.

Genes (111): ABCA5, ABCC4, ACTR8, AGPAT3, AHI1, ANP32E, ARAP1, ARHGDIB, ARID4A, AS3MT, ATM, ATP2A2, AXIN1, BCAP31, BIRC2, BLNK, BRWD3, CANX, CARM1, CDK7, CLMP, CNPY3, CSGALNACT1, CUL4A, CWF19L1, DGCR8, DHDDS, DMXL2, DUSP22, EFEMP2, EPHA3, FAM120B, FARP1, FBXL13, FBXO24, FRMD4A, GPR137B, GRWD1, GSK3B, GTF2I, HELQ, HNRNPA1L3, HNRNPH3, HNRNPL, HOOK2, HS3ST3A1, IFNGR2, IP6K2, ITFG2, ITGB6, KEAP1, KIF2A, KLHL20, LSM14A, MAPKBP1, METTL5, MSI2, MYCBP2, MYO10, NDE1, NIPA1, NR1D2, NSD2, OAT, OXNAD1, PAK1, PANX2, PARP4, PDXDC1, PHTF1, PIK3R1, PREX1, RALB, RAN, RBM4, RDH11, RIPOR1, RPL23A, RPL7A, SLC24A3, SLC35D4, SMARCC1, SMARCC2, SMURF2, SNRPN, SPI1, SPRED1, ST6GALNAC3, STAM, STIM1, SYT15, TAMM41, TFCP2, TM9SF3, TRAM2, TRAPPC4, TRAPPC9, TRIQK, TSLIG3A, UBE2G1, UBR5, UGGT1, USP39, VAT1, VPS18, ZC3H7A, ZC3HC1, ZDHHC4, ZNF407, ZNF451, ZNF470
Column: cm9-135-1759-s003.xls-Sheet1-Unnamed_14
Caption: Supplemental Digital Content

Paper: PMC9509088
